Paper: PMC8413371
Source: Rummagene, which extracts columns of genes from supplementary tables. Genes are given as human symbols even where the study used another organism, and not in the table's order.

Column: 41467_2021_25552_MOESM4_ESM.xlsx-Fig_6-Fig_6i
Genes (7): CDH1, CDH2, FN1, TWIST1, VIM, ZEB1, ZEB2
